Paper: PMC10593859
Gene lists read by software from the paper's tables and supplementary files (Rummagene). Names were converted to human gene symbols, whatever the organism studied; row order is not kept.

Column: 41467_2023_42559_MOESM7_ESM.xlsx-Figure_4a-b-Figure_4a-b_Transcriptomic_markers_increased_on_D2_prime_compared_with_D58_boost_immunization_with_Ad26_COV2_S
Caption: Source Data
Genes (37): IFI44L, IFITM1, IFITM3, IRF1, IRF7, OAS2, STAT2, IL4I1, IFIT1, ISG20, STAT1, IFIH1, IRF5, NFKBIE, IFI44, IFI35, IFI30, MARCO, IFIT3, MX2, IL1RN, CXCL9, IFI27, CXCL11, OASL, CXCL10, ISG15, IFIT5, MX1, OAS1, IRF9, IFI16, IFIT2, IL31RA, IFI6, IL27, OAS3
